Paper: PMC7617275
Source: Rummagene, which extracts columns of genes from supplementary tables. Genes are given as human symbols even where the study used another organism, and not in the table's order.

Column: v1.xml-Table_1-Gene
Genes (6): ADCY1, ADCY10, ADCY5, ADCY6, ADCY8, ADCY9

Column: v1.xml-Table_1-Proteinname
Genes (5): ADCY1, ADCY5, ADCY6, ADCY8, ADCY9

Column: v1.xml-Table_2-Genename
Genes (15): AKAP1, AKAP10, AKAP12, AKAP13, AKAP5, AKAP6, AKAP7, AKAP9, ARFGEF2, LDB3, PDE4DIP, SPHKAP, SYNM, TLN1, TNNT2
